Paper: PMC10776581 (part 2 of 2)
Source: Rummagene, which extracts columns of genes from supplementary tables. Genes are given as human symbols even where the study used another organism, and not in the table's order.

Column: 41467_2023_44387_MOESM4_ESM.xlsx-Fig_3d-Unnamed_8
Caption: Source Data
Genes (102): ARC, AZU1, BATF, BCL3, BCL6, C11orf96, CASP3, CASS4, CFL2, CH25H, CLDN5, CLEC2B, CMTM8, CTLA4, DCTN6, DPYSL4, EGR1, ELL2, ELMO2, FAM89A, FAS, FBXO32, FERRY3, FLT1, FOSL2, FRMD4B, FURIN, GADD45B, GADD45G, GIMAP7, GPR132, GPRIN3, HAPLN3, HDGFL3, HEXIM1, HIF1A, HIVEP1, HRH2, HSPA2, HYKK, ICOS, ID2, IER5L, IFIT3, IKZF4, IL21R, INAFM2, ITGA6, JMY, KDSR, KLF5, KLHL15, LDHA, MAP3K19, MGAT4A, MS4A2, MTHFD1L, MTHFD2, NINJ1, NOP16, NPPC, NRARP, PDCL, PDE4D, PIK3IP1, PLK2, POU3F1, PPRC1, PRDM1, PYGM, RAPGEF6, RELB, RHOU, RYBP, SBNO2, SCML1, SERTAD1, SFXN1, SLC71A1, SNAI1, SNX9, SOD2, ST6GALNAC1, STAT1, STOM, STX11, TAF4B, TCAF2, TFF1, TIFA, TIMM23, TMEM156, TMEM70, TNF, TNFRSF10D, TNFSF8, TWNK, UBASH3B, UGCG, YES1, ZCCHC14, ZNF805

Column: 41467_2023_44387_MOESM4_ESM.xlsx-Fig_3e-Unnamed_8
Caption: Source Data
Genes (782): ABCB1, ABCB4, ABHD17C, ACAT2, ACOX2, ACTL6A, ACVR1B, ADAM19, ADGRG1, ADGRG3, ADGRG5, AEBP1, AFTPH, AGAP4, AGGF1, AGPAT4, AGPAT5, AHSA1, AK6, ALDH7A1, ALS2, AMHR2, ANGPT1, ANKRD22, ANKRD26, ANKRD37, ANKS1A, ANLN, ANXA3, APOBEC3A, APOBEC3G, APOLD1, AQP9, ARFIP2, ARHGAP22, ARHGEF40, ARIH1, ARL13B, ARL2, ARMC1, ARMCX1, ARV1, ASF1A, ASF1B, ASPH, ATAD2, ATF1, ATG4C, ATP1B1, ATP8B4, AURKB, AUTS2, B4GALT5, BAALC, BARD1, BASP1, BCL11A, BDH2, BET1, BEX1, BICC1, BICD1, BLK, BLNK, BPI, BRCA1, BRCA2, BRD8, BRIP1, BTBD19, C14orf119, C1QTNF4, C1orf115, C1orf21, C21orf58, C3AR1, C5AR1, CACNA2D3, CALCRL, CALN1, CARMIL1, CASP6, CAVIN1, CCDC102A, CCDC181, CCDC34, CCDC51, CCDC71, CCL3, CCL3L1, CCL4, CCL4L2, CCL5, CCN2, CCNA2, CCNE2, CCNF, CCR1, CCR2, CD200, CD200R1, CD24, CD300LB, CD34, CD55, CD72, CDC25A, CDC42EP2, CDC6, CDCA3, CDCA5, CDK1, CDK2, CDK4, CDKN2C, CEACAM1, CEBPE, CENPQ, CENPU, CEP162, CEP55, CEP78, CERCAM, CES1, CETN3, CHM, CHRM3, CHST12, CHSY1, CIP2A, CISH, CKAP4, CLASP1, CLDN10, CLDN15, CLEC2D, CLEC4D, CLEC5A, CLEC6A, CLEC9A, CLIC3, CLSPN, CMC1, CMTR2, CNIH4, COBLL1, COPB2, CPOX, CPT2, CPXM1, CRHBP, CST7, CSTF2T, CTDP1, CTSG, CUL1, CWC22, CXCL1, CXCL2, CXCL8, CXCR1, CXCR2, CXXC1, CYB5B, CYP19A1, CYP1B1, CYSTM1, CYYR1, DACH1, DAXX, DCK, DCUN1D3, DDIAS, DDX56, DEPTOR, DES, DGAT2, DHCR24, DHRS13, DHX36, DIPK1B, DIS3L, DKC1, DNAJC12, DNAJC17, DNAJC9, DNASE1L3, DNTTIP1, DOP1A, DPM1, DSG2, DST, DTL, DUSP15, DUSP2, DYNLT5, E2F5, E2F7, E2F8, ECI2, ECSCR, ECT2, EEF1AKMT4, EGFL8, EGR3, EHD2, EIF4E3, ELAPOR2, EMC2, EMCN, ENTPD7, EOGT, EOMES, ERCC4, ERG, ERLIN1, ESPL1, ETS2, EXO1, EXOSC4, F5, FADS1, FAF2, FAM111B, FAM114A2, FAM117A, FAM171A1, FAM174A, FAM178B, FANCA, FANCE, FBP1, FBXO34, FBXO38, FBXO5, FCRL6, FCRLA, FEN1, FFAR2, FGD4, FGD5, FGFBP2, FH, FHL1, FLVCR1, FNTB, FOXM1, FOXRED2, FPR1, FPR2, FRAT2, FRY, FXR2, G0S2, GBE1, GBP4, GCA, GCC1, GCH1, GEMIN5, GFOD2, GGH, GIGYF2, GIMAP4, GIMAP5, GIMAP6, GIMAP8, GINS1, GINS2, GK, GK5, GLCCI1, GMNN, GNLY, GOLIM4, GPATCH11, GPER1, GPR63, GPR82, GPR84, GSAP, GTF2H4, GTPBP2, GTSE1, GUCY1A1, GZMB, GZMH, H2AC12, H2AZ1, H2BC18, H2BC5, H3C2, HEATR6, HELLS, HELZ2, HIP1, HIPK2, HLA-DOB, HLA-DQA1, HLA-F, HLF, HLX, HMGA2, HMGB2, HMGB3, HMGCR, HNRNPF, HOPX, HOXB3, HOXB4, HOXB5, HP, HPCAL1, HPDL, HS6ST1, HSD17B7, HSP90AA1, HSPA1A, HSPD1, HSPE1, HSPH1, HTR1F, HTRA4, IBA57, IFI16, IFI44L, IFNGR1, IGF2BP2, IGLL1, IKBIP, IKBKB, IL18R1, IL18RAP, IL1B, IL1R1, INKA1, INTS14, IPMK, IPO11, ITM2C, ITPKC, ITPRIPL1, IVNS1ABP, IWS1, JMJD4, JPT2, KCNE1, KCNJ15, KCNK13, KDM4A, KDM5A, KDM6B, KIF11, KIF14, KIF15, KIF18A, KIF18B, KIFC1, KIR2DL1, KIR2DL3, KIR2DL4, KIR3DL1, KLHL23, KLK1, KLRB1, KLRC1, KLRC2, KLRC3, KLRD1, KLRF1, KLRK1, KRABD4, KRCC1, KYNU, LACTB2, LAIR2, LAPTM4B, LCORL, LEO1, LIMCH1, LIMK2, LIN7A, LIPN, LIPT2, LPCAT1, LPIN1, LRG1, LRP5, LRR1, LRRC42, LRRN3, LTB4R, LXN, LYSMD2, MAD2L1, MAGED1, MALSU1, MAML1, MAP2K1, MAPK12, MAPK14, MAPK7, MARCHF7, MCEMP1, MCM10, MCM2, MCM3, MCM4, MCM5, MCM6, MCM7, MCM8, MCMBP, MCTP2, MECOM, MED11, MED18, MELK, METRNL, METTL13, MEX3B, MFAP1, MGA, MGAM, MGAT2, MINPP1, MKI67, MLH3, MLKL, MMP28, MPO, MRC2, MRPL18, MRPL39, MRPL46, MRPS18A, MRPS28, MRPS9, MSANTD2, MSH2, MSMO1, MSRB3, MTF1, MTFP1, MTFR2, MTHFS, MTOR, MUS81, MX1, MX2, MXD1, MYB, MYBL2, MYCN, MYO10, MZB1, NABP1, NAMPT, NAP1L3, NARS2, NBN, NCAPG, NCAPG2, NCAPH, NCOA5, NDN, NEGR1, NEIL3, NETO2, NF1, NFATC2, NFE2, NFE2L2, NKAIN2, NKG7, NLRC4, NLRP12, NMT1, NOC3L, NOD2, NOG, NOP56, NPR3, NR4A1, NT5DC3, NUDCD1, NUF2, NUP37, NUP85, NUSAP1, NYNRIN, OBI1, OLAH, OSM, PAG1, PARP1, PARP9, PCDH9, PCMT1, PCNA, PCNX1, PCNX4, PDE4B, PDE6H, PDE7A, PDGFD, PDSS1, PEAK3, PEG3, PGBD2, PGM1, PHF23, PIK3R4, PIM2, PIP4P2, PIP5K1B, PKP2, PLA2G7, PLEKHA5, PLEKHF1, PLK1, POGLUT3, POLA2, POLE2, POLQ, POR, PPAT, PPIL1, PPIL3, PPP1R12A, PPP1R37, PPP2CB, PRDX3, PRELID2, PRF1, PRMT6, PROK2, PROM1, PRSS2, PSMC3IP, PSMG1, PTGDR, PTGDS, PTGS2, PTK2B, PTPN12, PTPN14, PTPRE, PWP2, PXDN, PYCR2, QPCT, QRSL1, RAB20, RAB3IP, RABGAP1, RAC3, RAD51, RAD51AP1, RAD51D, RAD54B, RAD54L, RAPGEF2, RARS1, RASA1, RASA2, RBBP8, RBM12, RBM12B, RBM47, RBM4B, RBPMS, RETN, RFC2, RGS1, RGS2, RIBC2, RIOX1, RIPK3, RIPOR2, RMI1, RMI2, RNF149, ROCK2, RORA, RP2, RPA2, RPP40, RRM1, RRM2, RRM2B, RRP1, RRS1, RTL8A, S1PR5, SACM1L, SAV1, SAXO6, SCN9A, SCRN3, SEC23B, SEMA4B, SEMA6B, SEPHS2, SEPTIN11, SERPINB10, SERPINB2, SERPINB9, SERPING1, SGO1, SGO2, SH2D1B, SH2D2A, SH3BP5, SHANK3, SHCBP1, SHF, SHQ1, SIPA1L1, SLA, SLC11A1, SLC16A6, SLC1A3, SLC1A4, SLC22A15, SLC25A28, SLC27A2, SLC2A3, SLC36A4, SLC43A3, SLC49A4, SLC4A2, SLC6A4, SLCO4A1, SLCO4C1, SMAD1, SMARCA1, SMARCAL1, SMC1A, SMC2, SMIM24, SNAPC1, SNRNP40, SPART, SPC25, SPINK2, SPMIP7, SPON2, SPOP, SRBD1, SRP54, ST7, STIP1, STMN1, STXBP3, STXBP5, SULT1C4, SVOPL, SWAP70, SYTL3, TADA2A, TAF1A, TAMM41, TANK, TAP1, TASP1, TBC1D32, TBL2, TBL3, TBX21, TCEAL1, TCEAL3, TCF19, TCL1A, TDRD9, TEDC1, TEDC2, TELO2, TESPA1, TEX30, TFAP4, TFB1M, TFEC, TFPI, TGM2, THBS1, THRAP3, TIE1, TIPE2, TIPE3, TIPIN, TK1, TLR10, TLR4, TLR8, TM4SF1, TMEM184C, TMEM185B, TMEM200A, TMEM216, TMEM220, TMEM223, TMEM35B, TMEM38B, TMEM45A, TMEM64, TMEM69, TMEM86A, TNFAIP6, TNFRSF1A, TNFRSF4, TOP1, TOP2A, TP53I11, TRAFD1, TRAPPC8, TREM1, TREML2, TRGC1, TRIM27, TRIM47, TRIM5, TRIP11, TRIP13, TRMT1L, TRMT6, TRNT1, TRO, TRUB2, TSC22D1, TSPAN13, TSPYL5, TTC33, TTC38, TTLL4, TUSC1, TYMS, UBE2C, UBE2T, UCK2, UHRF1, UNG, USP11, UTP6, VAPB, VCAN, VNN1, VSIG10, WDFY3, WDHD1, WDR3, WDR89, WEE1, WLS, WRNIP1, XBP1, XIRP2, YJEFN3, ZBED3, ZBTB8A, ZCCHC3, ZFYVE1, ZMYND19, ZNF16, ZNF22, ZNF367, ZNF404, ZNF420, ZNF445, ZNF502, ZNF521, ZNF566, ZNF625, ZNF660, ZNF672, ZNF75A, ZNF772, ZNF793, ZSCAN18, ZSCAN21, ZSWIM6, ZWINT

Column: 41467_2023_44387_MOESM4_ESM.xlsx-Fig_3f-Unnamed_8
Caption: Source Data
Genes (252): ADA2, ADAMTS2, ADGRL2, ADISSP, AGTRAP, AHNAK, AHR, AHSP, ALAS2, ALDH2, ALOX15B, ANKRD28, ANXA1, ANXA4, AP1S1, AP1S2, ARHGAP29, ARL4A, ASB9, ATG10, BACE1, BAIAP3, BCL2, BCL2L1, BLVRB, BNIP3, BNIP3L, BPGM, BSG, C8orf82, CA1, CA5B, CARS2, CCDC6, CD163, CD302, CD33, CD69, CD83, CDA, CDK6, CEACAM4, CFH, CITED4, CLEC11A, CLEC12A, CLEC4E, CNKSR3, CNRIP1, COG3, CPM, CPPED1, CR1L, CREB5, CRIP1, CRTAP, CSF1, CSTA, CXADR, CYBRD1, CYGB, CZIB, DAAM2, DCAF12, DHRS9, DIAPH2, DMTN, DPCD, DPP4, DPYD, DPYSL2, DUSP1, DUSP23, DYNLL1, EBI3, ELMO1, ELOVL6, EMID1, EPB42, ERCC1, EREG, FADS2, FAM13A, FAR2, FBXO41, FECH, FLT3, FMN1, FOXO3, G6PD, GALK1, GALNTL6, GAS2L1, GCSH, GDF11, GMPR, GPBAR1, GSTM3, GSTM4, GSTM5, GSTZ1, GYPB, H2AC19, HDAC9, HMGN5, HSPA8, ICAM4, ID1, IFIT1B, IFTAP, IGFBP7, IL13RA1, IL18, IL33R, IL5RA, INPP4B, IRAK3, IRS2, ITGAM, JDP2, JOSD2, KAT2A, KLC3, KLF1, KLF10, KLF4, LARS1, LDLRAD3, LPL, LRMDA, LRRK2, MACIR, MAOA, MAP7, MAPKAP1, MARVELD1, MCTP1, MEGF9, MFGE8, MFSD1, MICAL2, MICU1, MIMS2, MNDA, MPP1, MROH6, MS4A6A, MSRB2, MT1E, MT1F, MTSS1, MXI1, MYL4, MYLIP, NAA38, NAB2, NCOA4, NFKBIA, NPL, NTHL1, NUDT16, OLIG1, OSBPL1A, P2RY1, PCBD1, PCYT2, PELI1, PER1, PGLYRP1, PHOSPHO1, PHPT1, PICK1, PIGK, PLBD1, PLD3, PNMT, PNOC, POLE4, PRDX2, PSMG4, PSTPIP2, PTGER2, R3HDM2, RASSF4, RIDA, RNASE2, RNASEH2C, RNF144B, ROGDI, RTN1, RTN3, RUNDC3A, S100A8, S100A9, SAMD1, SCPEP1, SELENBP1, SERPINI1, SIAH2, SKAP2, SLC14A1, SLC24A4, SLC25A37, SLC25A39, SLC38A10, SLC38A5, SLC39A4, SLC4A1, SLC6A8, SLC7A7, SMIM1, SNCA, SNTB1, SPATA6, SPATS2L, STRADB, STX8, STXBP6, STYXL1, TAFA2, TALDO1, TAMALIN, TARS3, TCN2, TEX9, THG1L, TIMP3, TLE1, TMCC2, TMEM141, TMEM91, TMIGD3, TNFAIP3, TNFRSF12A, TNNT2, TP53I3, TPM1, TPST1, TRAPPC6A, TRIM58, TSC22D3, TST, TXNDC5, TXNIP, VAV3, VSIG4, WDR13, WDR86, YBX3, ZBTB10, ZFHX3, ZNF487

Column: 41467_2023_44387_MOESM4_ESM.xlsx-Fig_3g-Unnamed_8
Caption: Source Data
Genes (38): ACSL1, ALDH1A1, AVP, BSPRY, CPA3, CYTL1, ENPP4, FBN2, FKBP4, FOLR3, GNAI1, HACD1, HIF3A, HPGDS, IL1R2, IL1RAP, KIT, MAP2K6, MEST, MYCT1, MYH10, PADI4, PCSK5, PLCB1, PRSS57, PTX3, RBP7, RHEX, S100A12, SAP30, SGMS2, SLC40A1, SMIM10, ST8SIA6, TFR2, TSPAN2, UCHL1, ZBTB16

Column: 41467_2023_44387_MOESM4_ESM.xlsx-Fig_4e-Unnamed_1
Caption: Source Data
Genes (37): AOAH, AREG, AUTS2, BPTF, CCL4, CD247, CEBPB, CEP78, CHST12, CNOT6L, CREM, DDIT4, ETS1, FCGR3A, FKBP5, GPR65, GZMB, GZMH, ID2, IFNGR1, ISG20, KIR2DL3, KIR2DL4, KLRC3, KLRD1, METRNL, NFE2L2, PLEKHF1, PPP1R12A, PYCR2, RAP1B, SH2D2A, SRGN, STOM, SYTL3, TCEAL8, TNFRSF1B

Column: 41467_2023_44387_MOESM4_ESM.xlsx-Fig_4e-Unnamed_2
Caption: Source Data
Genes (8): AREG, HOPX, IFITM1, MT2A, POLR2L, RBM39, S100A4, TSC22D3

Column: 41467_2023_44387_MOESM4_ESM.xlsx-Fig_6a-Anonymised_baby_ID
Caption: Source Data
Genes (5): ACKR2, CENPX, MAB21L3, UBA7, USE1

Column: 41467_2023_44387_MOESM4_ESM.xlsx-Supplementary_Fig_4e-FeatureName_Gene
Caption: Source Data
Genes (582): ABI3, ACTL6A, ACTR3, ACVR1B, ADAM19, ADGRE5, ADORA2A, AHNAK, AK6, ALG13, AMIGO1, AMIGO2, ANKEF1, ANXA1, ANXA2R, APLP2, AQP3, AREG, ARFGEF2, ARHGEF2, ARHGEF7, ARID5A, ARL1, ARL17A, ARL4C, ARL6IP5, ARMCX3, ARSK, ARV1, ASF1A, ASXL2, ATF1, ATP6V0E1, BANF1, BATF, BAZ1A, BCL2, BCL2L11, BCL3, BCL6, BCL9L, BCOR, BDH2, BIN2, BIRC3, BNIP1, BORCS6, BTG1, BTG3, BTN3A2, BYSL, C11orf96, C14orf119, C16orf54, C1GALT1C1, C1QTNF6, C5orf15, CARD6, CASP3, CASS4, CCR7, CD2, CD200R1, CD40LG, CD5, CD53, CD6, CD69, CD81, CDC14A, CDC34, CDK2AP2, CDK6, CDKN1B, CEMIP2, CENPF, CETN3, CFL2, CH25H, CHCHD4, CHORDC1, CIAPIN1, CIB1, CISH, CKAP2, CKS2, CLDN5, CLEC2B, CLEC2D, CLN3, CMPK2, CMSS1, CMTM8, CMTR2, CNBD2, CNOT3, CNOT6L, COA3, COG3, COMT, COPB2, COQ9, CPTP, CREM, CRIP1, CRYBG1, CRYGN, CSNK1G2, CSNK2A3, CSRNP1, CTSL, CXCR4, CYTIP, DACT1, DBH, DBP, DCK, DCTN6, DDIT3, DDX21, DENND2D, DHRS7B, DKC1, DNAJA1, DNASE1, DOK2, DPP4, DPYSL4, DTNBP1, DTX1, DUSP1, DUSP10, DYNC1I2, DYNLT1, DYRK2, ECI2, EDARADD, EGR1, EIF2S3B, EIF5AL1, ELL2, ELMO2, EPC1, EPGN, ERN1, ETV6, FAM110A, FAM13A, FAM241A, FAM78A, FAM89A, FAS, FBLN5, FBXL12, FBXO32, FBXO5, FCMR, FERRY3, FGFR1OP2, FKBP5, FKBPL, FLCN, FLI1, FLT1, FOS, FOSB, FOSL2, FRMD4B, FURIN, FXR2, GABARAPL1, GADD45A, GADD45B, GADD45G, GALNT7, GATA3, GBP1, GCA, GEMIN6, GFOD2, GIMAP1, GIMAP2, GIMAP4, GIMAP5, GIMAP6, GIMAP7, GLIPR2, GLS, GMNN, GNAI1, GPR132, GPR155, GPR171, GPR82, GPRIN3, GTPBP8, H1-10, H1-2, H1-4, H2AC19, H2AC6, H2AX, H3-5, H3C4, HAPLN3, HAUS3, HBB, HBEGF, HCST, HDAC10, HDGFL3, HEMGN, HEXIM1, HIF1A, HIP1R, HIVEP1, HLA-F, HMOX2, HNRNPF, HNRNPU, HOPX, HPCAL4, HPGD, HRH2, HS1BP3, HSD17B4, HSPA1A, HSPA2, HSPA8, HSPD1, ICA1L, ICAM2, ICOS, ID2, ID3, IDI1, IER5L, IFI16, IFI35, IFI44L, IFIT3, IFITM1, IFNGR1, IFNGR2, IGF2BP3, IKBIP, IKZF4, IL16, IL2, IL21R, IL5RA, IL6R, IL6ST, IL7R, ILRUN, INAFM2, INPP4B, INTS13, IPCEF1, IRF1, IRF4, IRF9, IRS2, ISG20, ITGA4, ITGA5, ITGA6, ITK, ITPKB, IVNS1ABP, JMY, JUN, JUND, KCNJ14, KDM5A, KDSR, KIAA0232, KIZ, KLF5, KLF6, KLF9, KLHL15, KLRB1, KLRC3, KLRG1, KLRK1, KRABD2, KRAS, KRCC1, LACTB, LACTB2, LBH, LDLR, LEO1, LFNG, LIMD2, LMNB1, LONRF1, LPAR6, LPCAT1, LPCAT3, LPIN2, LRRN3, LSM6, LYSMD2, M6PR, MACO1, MAF, MAFF, MAGED2, MAML1, MAP3K1, MAP3K8, MAP7, MAPK14, MARCHF7, MAT2A, MBP, MDFIC, MED31, METTL23, MFAP1, MFSD2B, MMD, MOB3A, MRPL15, MRPL18, MRPL20, MRPS28, MRPS31, MRPS6, MRPS9, MT1X, MT2A, MTFP1, MTHFD2, MTIF3, MX2, MYADM, MYC, MYO1B, MYOM2, NACA2, NAMPT, NARS2, NBEAL1, NCK2, NCOR2, NDFIP1, NFATC2, NFKB2, NFKBIA, NFKBIZ, NHSL2, NINJ1, NKRF, NME6, NMT1, NOG, NOP16, NOP56, NPTN, NRARP, NUDT14, NXPE3, OBI1, OCIAD2, OLFM2, OMA1, OSER1, OSM, PABPC3, PAGR1, PANX1, PAQR8, PARP9, PASK, PCIF1, PCSK5, PDCD4, PDCD6, PDCL, PDE4B, PELI1, PER1, PFKFB3, PHF23, PHPT1, PIGX, PIM2, PKP2, PLEKHA5, PLEKHG3, PLEKHO1, PLK2, PLLP, PLSCR1, PLXDC1, PMEPA1, PNMA5, PNP, POLK, POU3F1, PPIF, PPIL1, PPP1R12A, PPP1R15A, PPP1R2B, PPRC1, PRDM1, PRDX3, PSAT1, PTGDR, PTGER2, PTGER4, PTGIR, PTPN1, PTPRC, PUS3, PYCR2, PYHIN1, RAB10, RABGAP1, RABIF, RAP1B, RAPGEF6, RARG, RASA1, RASGEF1B, RASSF3, RBM38, RBM39, RBMS1, RELB, REX1BD, RGCC, RGS1, RGS16, RMI2, RND1, RNF125, RNF149, RNF157, RNMT, RORA, RPA2, RPL10L, RRN3, RRS1, RSAD2, RYBP, S100A11, S100A4, SAMHD1, SAMSN1, SANBR, SBDS, SBNO2, SC5D, SCO2, SELPLG, SEPTIN11, SERTAD1, SERTAD3, SETSIP, SGK1, SH3BP5, SIT1, SLA, SLC25A28, SLC29A1, SLC40A1, SLC71A1, SLC7A5, SLFN5, SMAD7, SMAP2, SMC4, SMCO4, SMIM12, SMIM3, SNAI1, SNAPC1, SNN, SNX9, SOCS1, SOCS2, SOCS3, SOD2, SPACA9, SPON1, SPTSSB, SRGN, ST6GAL1, STAT1, STAT5A, STOM, STX11, STXBP5, SUN1, SUSD3, SWAP70, TAF4B, TAGAP, TAMALIN, TAP1, TBL1X, TCAF2, TCEAL8, TESPA1, TET1, TEX30, TFPI, THEMIS, THRAP3, TIFA, TIMM23, TIPE2, TIPIN, TMBIM1, TMEM156, TMEM200A, TMEM223, TMEM35B, TMEM60, TMEM69, TMEM70, TMSB10, TNF, TNFAIP3, TNFAIP8, TNFRSF1A, TNFRSF1B, TNFSF10, TNFSF8, TOB1, TOR1A, TP53INP1, TPST2, TRAF4, TRAF5, TRAT1, TRIM22, TRIM27, TRIM47, TRIM5, TRIM73, TRIP11, TRMT1L, TSC22D3, TSPAN14, TSTD1, TTC9, TUBA1A, TUBB2A, TUBB4B, TXNIP, UBASH3B, UBE2T, UBE2V2, UBE2W, UFSP1, UGCG, UGP2, UQCRHL, UTP11, VAV3, WDFY2, XAF1, XBP1, YES1, ZBTB16, ZBTB20, ZDHHC5, ZFP36L2, ZNF140, ZNF16, ZNF331, ZNF699, ZNF793, ZNF90, ZNRF1

Column: 41467_2023_44387_MOESM4_ESM.xlsx-Supplementary_Fig_4f-149_upregulated_genes_AdjP_0_05_log2fc_0_95_during_Enterobacter_MCS_vs_Closest_sample
Caption: Source Data
Genes (134): AREG, ARID5A, BATF, BAZ1A, BCL2L11, BCL3, BCL6, BIRC3, BYSL, C11orf96, CASP3, CASS4, CCR7, CFL2, CH25H, CLDN5, CLEC2B, CMPK2, CMTM8, CREM, CRYBG1, DCTN6, DPYSL4, DTNBP1, EGR1, ELL2, ELMO2, EPGN, FAM241A, FAM89A, FAS, FBXO32, FBXO5, FERRY3, FLT1, FOSL2, FRMD4B, FURIN, GADD45B, GADD45G, GCA, GPR132, GPR171, GPRIN3, H2AX, HAPLN3, HDGFL3, HEXIM1, HIF1A, HIVEP1, HRH2, HSPA2, ICOS, ID2, IDI1, IER5L, IFIT3, IFNGR1, IFNGR2, IKZF4, IL21R, INAFM2, IRF1, IRF4, IRF9, ITGA6, JMY, KCNJ14, KDSR, KLF5, KLF9, KLHL15, LACTB, LDLR, LMNB1, LONRF1, LPCAT3, MAP3K8, MMD, MT2A, MTHFD2, NAMPT, NFKB2, NINJ1, NKRF, NOP16, NRARP, PANX1, PDCL, PELI1, PFKFB3, PLK2, PLSCR1, POU3F1, PPIF, PPRC1, PRDM1, PTPN1, RAPGEF6, RELB, RGS16, RYBP, SAMSN1, SBNO2, SERTAD1, SGK1, SH3BP5, SLC71A1, SLC7A5, SMAP2, SNAI1, SNX9, SOD2, SPON1, SRGN, STAT1, STOM, STX11, TAF4B, TCAF2, TIFA, TIMM23, TMEM156, TMEM70, TNF, TNFSF8, TP53INP1, TRAF4, TUBB4B, UBASH3B, UGCG, VAV3, YES1, ZNRF1

Column: 41467_2023_44387_MOESM4_ESM.xlsx-Supplementary_Fig_4g-71_upregulated_genes_AdjP_0_05_log2fc_0_95_during_CoNS_MCS_vs_Closest_sample
Caption: Source Data
Genes (68): ABI3, ACVR1B, AMIGO1, ANKEF1, BATF, BORCS6, C14orf119, CD81, CHCHD4, CHORDC1, CISH, CKS2, COPB2, CSRNP1, DHRS7B, DNAJA1, DTX1, DYRK2, ETV6, FAM110A, FKBP5, FKBPL, GADD45G, GBP1, GEMIN6, GFOD2, GIMAP4, GIMAP6, GMNN, HBEGF, HSPA1A, INTS13, LACTB2, LEO1, LYSMD2, MACO1, MAML1, MAT2A, MED31, MFAP1, MYC, NXPE3, OSM, PAQR8, PHF23, PLEKHG3, PNP, PPIL1, PSAT1, RABIF, RND1, RNF157, SCO2, SERTAD3, SIT1, SLC29A1, SMIM3, SOCS3, ST6GAL1, TEX30, TIPE2, TMEM60, TNFRSF1A, TNFSF10, TRIM47, UBE2T, UFSP1, UTP11

Column: 41467_2023_44387_MOESM4_ESM.xlsx-Supplementary_Fig_4h-207_upregulated_genes_AdjP_0_05_log2fc_0_95_during_NEC_stage_II_vs_Closest_sample
Caption: Source Data
Genes (201): ACTL6A, ACTR3, ADAM19, AK6, AMIGO2, ANXA2R, ARFGEF2, ARID5A, ARL1, ARL4C, ARL6IP5, ASF1A, ASXL2, ATF1, ATP6V0E1, BANF1, BATF, BCOR, BDH2, BTN3A2, C14orf119, C1GALT1C1, C5orf15, CARD6, CCR7, CD2, CD200R1, CD40LG, CD53, CETN3, CIAPIN1, CISH, CLDN5, CLEC2D, CMTR2, CNOT6L, COA3, COMT, COPB2, COQ9, CYTIP, DACT1, DCK, DENND2D, DKC1, DYNC1I2, ECI2, FGFR1OP2, FKBP5, FLI1, GALNT7, GBP1, GCA, GIMAP1, GIMAP2, GIMAP4, GIMAP5, GIMAP6, GLS, GPR155, GPR171, GPR82, GTPBP8, HBEGF, HLA-F, HMOX2, HNRNPF, HOPX, HPGD, HSD17B4, HSPD1, ICAM2, ID2, IDI1, IFI16, IFI35, IFI44L, IFNGR1, IGF2BP3, IKBIP, IL6ST, IL7R, IPCEF1, IRF9, ITK, IVNS1ABP, KDM5A, KLRB1, KLRC3, KLRK1, KRAS, KRCC1, LEO1, LPAR6, LPIN2, LRRN3, LSM6, M6PR, MAF, MARCHF7, METTL23, MRPL15, MRPL18, MRPL20, MRPS28, MRPS9, MTFP1, MTIF3, MX2, MYO1B, NARS2, NCK2, NCOR2, NFATC2, NME6, NMT1, NOP56, NPTN, OBI1, OMA1, OSM, PAGR1, PARP9, PCSK5, PDCD6, PDE4B, PIM2, PKP2, PLEKHA5, POLK, PPP1R12A, PRDX3, PTGER2, PTGER4, PTPRC, PUS3, PYCR2, RAB10, RABGAP1, RAP1B, RASA1, RBMS1, RGS1, RGS16, RNF149, RORA, RPA2, RRS1, RSAD2, S100A11, SAMSN1, SC5D, SELPLG, SGK1, SLA, SLC25A28, SLFN5, SMAP2, SMCO4, SMIM12, SNAPC1, SOCS1, SOCS2, SPTSSB, STAT1, STAT5A, STXBP5, SWAP70, TAF4B, TAP1, TCEAL8, TESPA1, TFPI, THEMIS, THRAP3, TMEM200A, TMEM223, TMEM35B, TMEM69, TNFAIP8, TNFSF10, TOR1A, TPST2, TRAF5, TRAT1, TRIM22, TRIM27, TRIM5, TRIP11, TRMT1L, TSPAN14, UBE2W, UGCG, UGP2, XAF1, XBP1, ZBTB16, ZNF140, ZNF16, ZNF793, ZNRF1

Column: 41467_2023_44387_MOESM4_ESM.xlsx-Supplementary_Fig_4i-84_upregulated_genes_AdjP_0_05_log2fc_0_95_during_NEC_stage_III_vs_Closest_sample
Caption: Source Data
Genes (73): ADGRE5, AHNAK, ALG13, ANXA1, AREG, BCL2, BIN2, BNIP1, BTG1, CASS4, CD69, CDC14A, CDK6, CEMIP2, CRIP1, CXCR4, DDX21, DPP4, DUSP1, EPC1, EPGN, FAM13A, FOS, GADD45A, GLIPR2, GNAI1, HAUS3, HCST, HNRNPU, HSPA8, IFITM1, INPP4B, IRS2, ISG20, ITGA4, ITK, JUND, KLF9, MDFIC, MT1X, MT2A, NDFIP1, NFKBIA, NFKBIZ, NUDT14, PCIF1, PCSK5, PHPT1, PRDM1, PTGER2, PTGER4, RBM39, REX1BD, RNF125, RNMT, RRN3, S100A4, SAMHD1, SBDS, SEPTIN11, SGK1, SH3BP5, SOCS2, TAMALIN, TMEM156, TMSB10, TNFAIP3, TOB1, TSC22D3, TSTD1, TXNIP, ZBTB20, ZFP36L2

Column: 41467_2023_44387_MOESM4_ESM.xlsx-Supplementary_Fig_5d-50_upregulated_genes_AdjP_0_05_log2fc_0_95_during_Enterobacter_MCS_vs_Closest_sample
Caption: Source Data
Genes (49): ADTRP, APOL6, AREG, ARID5A, BATF, BCL6, CCR7, CD2, CEMIP2, CREM, CRTAM, ELL2, FAM111B, FKBP5, GADD45B, GIMAP7, GPRIN3, H2AX, HAPLN3, HDGFL3, HIF1A, HSPA2, ID2, ID3, IER5L, IFITM1, ITGA6, MGAT4A, MTHFD2, PELI1, PFKFB3, PIK3IP1, PLK2, PRDM1, RNF144B, SAMSN1, SBNO2, SMAD7, SNX9, SOCS2, SOCS3, SRGN, STAT3, THEMIS2, TMEM70, TNF, TXK, ZFP36L2, ZNF331

Column: 41467_2023_44387_MOESM4_ESM.xlsx-Supplementary_Fig_5e-98_upregulated_genes_AdjP_0_05_log2fc_0_95_during_Stage_III_NEC_vs_Closest_sample
Caption: Source Data
Genes (91): AHNAK, ANAPC16, ANXA2, AREG, BCL2L11, BIN2, BTG1, CCDC6, CD69, CD83, CEMIP2, CNOT1, CR1, CRIP1, CYGB, DAAM1, DDIT4, DPYSL2, DUSP1, DUSP5, EIF2AK4, ELL2, EZH2, FCRL1, FKBP5, FOSL2, GAB1, GABPB1, GALNT2, GALNTL6, GAS7, GDF11, GPR160, H2AC19, HBP1, HDAC9, IFITM2, IL7R, IRS2, ISCA1, JUND, KAT2A, KDM6B, KLF3, LGALS1, LIMS2, LMNA, MAP3K8, METRNL, NFKBIA, NR4A2, ODF2, PARVG, PCYT2, PELI1, PIM3, PLPP5, PNOC, PTPN1, PWWP2B, R3HDM2, RBM39, RELL1, RNF125, RNMT, S100A10, S100A4, S100A6, S100A8, S100A9, SELENOW, SLC25A16, SPATS2L, STAG3, TAMALIN, TLE1, TNFAIP3, TP53INP1, TRA2A, TRAPPC6A, TSC22D3, TXNDC5, TXNIP, UBALD2, USP12, VIM, YBX3, ZBTB10, ZBTB16, ZFP36L2, ZNF331

Column: 41467_2023_44387_MOESM4_ESM.xlsx-Supplementary_Fig_5f-71_upregulated_genes_AdjP_0_05_log2fc_0_95_during_Stage_II_NEC_vs_Closest_sample
Caption: Source Data
Genes (69): ACSS1, ARL6IP5, ATP6V0E1, BCKDHA, BTG2, CAT, CCL4, CD53, CD55, CD72, CEMIP2, CLEC2D, COA3, DCAF7, DCTPP1, DKC1, DUSP1, DUSP2, DYNC1I2, DYNLL1, FCRLA, FGFR1OP2, HNRNPF, HSD17B4, HVCN1, IFI16, IL16, JUNB, KIAA0040, KLK1, KRCC1, LSM6, MARCHF1, MEPCE, MRPL18, MRPL58, MYC, NASP, NCSTN, NR4A1, OCEL1, PAM16, PCDH9, PCNA, PDE7A, PLEKHA2, PRDX3, PSMC4, PTPRC, QRSL1, RCSD1, RNASE6, RUVBL1, S1PR4, SF3A3, SH3BP5, SMAP2, SNAPIN, STX7, SWAP70, TCL1A, THRAP3, TP53, TUBA1B, TUBA4A, TUBB6, ZBTB16, ZFP36, ZFP36L2
